Gene lists read by software from the paper's tables and supplementary files (Rummagene). Names were converted to human gene symbols, whatever the organism studied; row order is not kept.

Genes (20): ABCA1 ABCG1 ABCG5 ABCG8 APOA1 APOB APOC1 APOE CYP7A1 HMGCR LDLR LIPC NPC1 NPC1L1 NR1H3 PCSK9 RXRA SREBF1 SREBF2 VLDLR
Column: ijms-24-07213.nxml--Abbreviation
Caption: and the mRNA sequences of twenty molecules considered relevant for cholesterol metabolism in humans (**Table 2**)  Molecules associated with human cholesterol metabolismABCA1ABCG1ABCG5ABCG8APOA1APOBAPOC1APOECYP7A1HMGCRLDLRLIPCNPC1NPC1L1NR1H3PCSK9RXRAVLDLRSREBF1SREBF2

Paper: PMC10138442
